Paper: PMC12439837
Gene lists read by software from the paper's tables and supplementary files (Rummagene). Names were converted to human gene symbols, whatever the organism studied; row order is not kept.

Column: nihms-2071469.nxml-TABLE_2-Unnamed_0
Genes (10): EXOSC1, TPPP3, CDKN2D, EXOSC6, MRPL28, EXOSC8, EXOSC10, EXOSC9, EXOSC2, TCEAL1
